Gene lists read by software from the paper's tables and supplementary files (Rummagene). Names were converted to human gene symbols, whatever the organism studied; row order is not kept.

Genes (28): IGF2 EPHA2 NOTCH3 EFNA1 ERBB4 VEGFA TEK DPP4 CD55 PLXNB2 NOTCH2 WNT1 FLT1 NOTCH1 EGFR NTF3 TNF EPHB1 EPHA3 EPHB6 TNFSF10 CD44 EPHA4 EFNA3 FGFR1 CADM3 NRP2 NRP1
Column: fgene-13-949449.nxml--Upregulated_interactions_in_the_macula
Caption: in each tissue were either up- or downregulated in the fovea/macula over the periphery (**Table 2**)  Ligand-receptor interactions across neural retina and RPE/choroid in the maculaNeural retinaEFNB1FZD4EPHA2CCL26ERBB3CD244FLT3LGDSG2EPHA3CD22CCL8HAVCR2ALKSEMA7AFPR2NCAM1NTRK1WNT3CCL20SEMA4CCD96ERBB4NRG1PLXNB3IL34PDCD1LG2

Genes (31): VEGFA ADGRE5 EPHA3 SEMA3F NRG4 EGF FLT1 EPB41L1 EFNB1 TNFRSF10D IGF2R SELE HBEGF NTRK2 SEMA3C SEMA4G FZD1 CADM1 JAG2 PGF ANGPT1 CXCL12 EFNA3 NTRK3 EPHA4 SEMA4D TNFRSF1A NCAM1 IGF1R KDR EPHA2
Column: fgene-13-949449.nxml--Downregulated_interactions_in_the_macula

Genes (28): PDCD1 CSF1R CCR6 DSC1 ERBB3 PVR PLXNB2 CD48 FGFR1 EFNA1 WNT2B NRG2 SEMA5A EREG LGALS9 ANXA1 PTPRC MDK EPHB2 CCR1 EPHB1 NRG1 CCR5 NGF FLT3 PLXNC1 CCR2 FZD7
Column: fgene-13-949449.nxml--Unnamed_2

Genes (26): FZD4 CD22 HAVCR2 SEMA7A NTRK1 IL34 ERBB3 EFNB1 CD244 NCAM1 EPHA3 DSG2 FLT3LG PDCD1LG2 CCL8 CCL20 ALK SEMA4C FPR2 CCL26 CD96 NRG1 WNT3 EPHA2 PLXNB3 ERBB4
Column: fgene-13-949449.nxml--Unnamed_3

Paper: PMC9732541
